Paper: PMC6437444
Gene lists read by software from the paper's tables and supplementary files (Rummagene). Names were converted to human gene symbols, whatever the organism studied; row order is not kept.

Column: EHF2-6-436-s006.docx-0-Supplementary_Table_S4_Variants_with_conflicting_evidence_favouring_pathogenicity_or_with_uncertain_significance_found_in_the_FinHCM_Genetic_Study_n_382
Caption: different genes in 78 patients (20.4%; Figure 1 and Supporting Information, Tables S3 and **S4**)  Table S4. Variants with conflicting evidence favouring pathogenicity, or with uncertain significance found in the FinHCM Genetic Study (n=382)  Click here for additional data file
Genes (31): ABCC9 ACTC1 ACTN2 ANKRD1 CASQ2 DMD DOLK DSP FBN1 FKTN GLA ILK JPH2 JUP LAMA4 LDB3 MYBPC3 MYH6 MYH7 MYOZ2 MYPN NEBL NEXN RBM20 SCN5A SDHA TCAP TMPO TNNC1 TPM1 TTN

Column: EHF2-6-436-s005.xlsx-Taul1-Unnamed_2
Caption: found in 349 of 382 patients (Figure 1 and Supporting Information, Tables S1 and **S3**)  Table S3. A list of all 382 patients with HCM included in the FinHCM Genetic Study, and the rare variants (GMAF > 1 %) detected in each patient  Click here for additional data file
Genes (50): ABCC9 ACTC1 ACTN2 ANKRD1 BAG3 CALR3 CASQ2 CRYAB CSRP3 DES DMD DOLK DSP EYA4 FBN1 FHL2 FKTN GAL GLA ILK JPH2 JUP LAMA4 LAMP2 LDB3 LMNA MYBPC3 MYH6 MYH7 MYL2 MYOZ2 MYPN NEBL NEXN PLB1 PRKAG2 PSEN1 PSEN2 RBM20 SCN5A SDHA TCAP TMPO TNNC1 TNNI3 TNNT2 TPM1 TTN TTR VCL
